Gene lists read by software from the paper's tables and supplementary files (Rummagene). Names were converted to human gene symbols, whatever the organism studied; row order is not kept.

Genes (10): F7, F2, F5, F9, F3, ATP5PF, F10, F8, F12, F11
Column: 13148_2019_Article_637.nxml--Unnamed_0
Caption: any gene regions (Fig. 2b). The 15 most significant DMRs are detailed in Table **4**  The 15 most significant DMRs associated with alcohol out of 90 significant DMRs (adjusted for recruitment center, age at recruitment, menopausal status, and level of different lymphocyte subtypes)Gene regionsGSDMDTRIM4RGL3COL9A3ADAM32C21orf56LTB4R2, LTB4R, CIDEBPTDSS2SMC1B, RIBC2TRAF3C22orf27S100A13, S100A1

Genes (12): LAMB2, PRSS50, FAN1, TNXB, GDF7, ANKRD44, CYP1A1, SYNGAP1, GPR19, TERT, HOXA4, KCNE1
Column: 13148_2019_Article_637.nxml--DMR_characteristics

Genes (8): ADAM32, PTDSS2, COL9A3, GSDMD, RGL3, TRAF3, SPATC1L, TRIM4
Column: 13148_2019_Article_637.nxml--DMRs_characteristics

Genes (53): FKBP11, PGGHG, GABRG2, IRF6, TRAF3, DUSP29, SDR42E1, PPP1R17, COX4I2, ISLR2, GABBR1, SHISA7, SFSWAP, ADAM32, HOXC8, CLDN9, SLC1A5, OTUD5, TRIM4, ZAP70, ACTC1, TMEM51, ALDH7A1, GSDMD, ANKRD30B, PTDSS2, MAD1L1, VARS1, KRT26, SCARF2, SLC39A4, TNFRSF19, IQSEC1, LCE3A, SHANK1, GOLPH3L, THUMPD3, COL9A3, ADAM12, SST, PCSK4, CFAP73, SPATC1L, PIWIL1, TRIM69, COA7, RGL3, HGFAC, NKX2-6, SPMAP1, ATP2B2, ASCL2, PRKCZ
Column: 13148_2019_637_MOESM3_ESM.docx-0-Associated_genes
Caption: are detailed in Table 4, and the full list is described in Additional file **3**  Table S2. DMRs associated with alcohol intake. (DOCX 34 kb)

Genes (20): LAMB2, PTPRN2, PANX1, PRSS50, CHRNB1, TNXB, HOXA4, SYNGAP1, ANKRD44, GDF7, KCNE1, RTKN, PAQR9, LEFTY2, GPR19, TERT, CDH3, EML1, CYP1A1, FAN1
Column: 13148_2019_637_MOESM2_ESM.docx-0-Associated_genes
Caption: A total of **2**  Table S1. DMRs associated with dietary folate (log). (DOCX 19 kb)

Paper: PMC6444439
